Paper: PMC4684865
Source: Rummagene, which extracts columns of genes from supplementary tables. Genes are given as human symbols even where the study used another organism, and not in the table's order.

Column: MI2015-948540.nxml--Gene_symbol
Caption: being synergistically regulated. 62 genes were identified to be synergistically regulated by this criterion (**Table 3**)  Genes synergistically upregulated by the combination of 9.2s RNA and CL2649.2s RNA + CL264CD69BCL2A1BIRC3REPS2IFNB1ST20CCL2CD44EGR3TTLL2OBFC2AIL-6NFKBIAMIR155HGCCL1RASGEF1BCD70GPR183ADAMTS10ADAM19FRG2CIL-23AEFCAB3NCF2IL-1BNR4A3TNFAIP3RGS1SGK1RELIER3NFKBIZCCL4L2IL-18R1IL-8CFLARPIM2SAT1IL-4I1CXCL10SLC29A2LINC00173MAP3K8STAT5AARL5BNINJ1WNT10ABTG1FSCN1CD83PDGFATFECCD40POU2F2NCOA7ZFP36L1SLC7A11FRG2hsa-mir-146ahsa-mir-21BTBD19ELOVL6
Genes (53): ADAM19, ADAMTS10, ARL5B, BCL2A1, BIRC3, BTBD19, BTG1, CCL1, CCL2, CCL4L2, CD40, CD44, CD69, CD70, CD83, CFLAR, CXCL10, EFCAB3, EGR3, ELOVL6, FRG2, FRG2C, FSCN1, GPR183, IER3, IFNB1, IL23A, IL6, MAP3K8, NABP1, NCF2, NCOA7, NFKBIA, NFKBIZ, NINJ1, NR4A3, PDGFA, PIM2, POU2F2, RASGEF1B, REL, REPS2, RGS1, SAT1, SGK1, SLC29A2, SLC7A11, STAT5A, TFEC, TNFAIP3, TTLL2, WNT10A, ZFP36L1
